Paper: PMC9894220 (part 1 of 8)
Gene lists read by software from the paper's tables and supplementary files (Rummagene). Names were converted to human gene symbols, whatever the organism studied; row order is not kept.

Column: pnas.2208900119.sd02.xlsx-IPC298-Unnamed_2
Caption: Dataset S02 (XLSX)  Click here for additional data file
Genes (587): SGCE, SPTBN1, GEMIN4, DST, BABAM1, ANKRA2, TAF1B, ACSL4, MAPK6, EIF1B, MET, BUB3, NUP107, ATF4, UBR2, PSMC2, H2AZ1, PFDN6, LOXL4, SUPT4H1, SMARCA5, UHRF2, FAM120B, AP5Z1, VPS39, HSP90AB1, TMEM263, WASHC4, ZCCHC24, TEP1, BMS1, ZMPSTE24, DYNLRB1, SMS, ARL6IP1, ASAP2, DNHD1, SND1, VPS26C, PIK3C3, KYAT3, PLEKHB2, CDKAL1, MOCOS, FYTTD1, MKLN1, TNKS2, SEPTIN7, WDR3, ARFGAP3, TIA1, WDR46, RHOBTB1, MICOS10, EIF3K, HACD2, RWDD1, OR52N1, IFIT1, DERL1, SEC31A, CCDC22, P3H4, AFG3L2, COL1A2, SLC25A3, ZMYM2, ARSG, ZC3HAV1, EMC10, NDUFC2, RHEB, COPS7A, SLC25A46, TANGO6, TRAM1, SLC35A3, SCAP, PYGL, KDM2A, PPP3CB, PMPCA, SF3B2, PARP14, RTKN, TNPO2, SGK1, TMBIM1, TMEM161A, VPS26A, MTCH1, SNRNP200, LRRC58, CCZ1B, SPG11, UBAP2L, UHMK1, CBX4, ALB, PARP12, RPL13A, PSME1, GET3, HNRNPA1, TNC, SRRD, LAMB1, PPP1R12A, POLR2A, POLR2C, PARN, COPS5, OSBPL1A, SPECC1L, NR2C2, UBR5, SSR4, CCT7, EIF2AK2, MT-CO1, ACSL1, RPL10A, SEC61A2, LIMS1, MAGED2, PCYOX1, CRYL1, SLC30A6, GPR143, URB1, TUBB2A, RASSF8, PLP1, UNC5C, SCIN, CCNE1, ENO1, GMPR2, CAPRIN1, POLR2L, PCMT1, AP3D1, MIA, NDUFS7, P2RX7, KMT5A, RPL3, MDH2, FIGNL1, UTP14A, MYO5A, PEG10, QSOX1, RPL23, NQO1, SIGMAR1, SPOP, HEBP1, USP11, TRIM24, TUBGCP2, SNX8, PPT1, CTSK, NUP35, LGMN, RPA2, PSMD2, SASH1, AMD1, DDX47, BCAS2, GPAT4, MCC, MGST3, RHPN2, SLC24A5, ZNF697, TRPC4AP, TSG101, DYNC1H1, UBXN1, ATP6V1B2, SLC71A1, TMEM231, H4C1, SLC26A6, DDX6, RTN4, PSMD14, SF3B3, DPYS, SEC23A, VDAC1, NOP56, CORO1B, H1-3, DHDDS, MX1, ITPR3, SELENOK, KCNAB2, KLHL24, RAN, PYGB, PPP1CB, SIL1, TIMM23B, STAT2, DOCK1, FAM120A, ARHGAP35, TKT, CLIC1, RPRD2, EPS15, YWHAB, RPL18A, GNAT3, VPS35, EEF1E1, CIT, CDK2, ALKBH2, GPM6B, RRAGB, SPATS1, SAR1A, MTCH2, MBTPS2, TXNDC16, INTS1, FBXO3, XPO1, DPY19L4, LONP2, ASH1L, LMNA, PBRM1, PKN1, LPXN, PTTG1, PPAN, PRAME, ATF7IP, NT5C3A, PRKAR1A, ENTPD4, ELOVL5, TRPV2, JAK1, CEP104, HDAC9, PCYT1B, PMEL, ETS1, SELENON, CHERP, USP5, EIF3J, MMP17, EHD2, FAXDC2, ELOVL1, TRABD, HPS3, MTREX, PPP2R5C, RTL8C, ICA1, RPP21, MLPH, TMBIM6, EEF2, PRMT5, CYP51A1, PPP1R21, NUDT21, NOL9, GTF3C3, SIN3B, SPCS1, ACTR2, CTNNB1, GNB3, DCAF13, DPY19L3, FUBP3, CLTC, AEBP1, TENT5C, CDK1, MYO10, G3BP2, NCKAP1L, ASAH1, MYLIP, POLA1, COPE, PRPF40A, IARS1, HTT, BZW2, TUBB, RPS6KA3, DDX60L, CCDC50, RPS29, TXLNA, FTSJ1, PEA15, HSDL1, FRMD8, COPA, IMMT, CAT, COPS8, SRP68, PUSL1, MYO1G, ATG5, PSMD8, NUDT12, IQGAP3, FUOM, SDCBP, WDR36, SLC7A5, TCAF1, SIAH1, ZNG1F, ZNF598, GHITM, SYNGR2, GIPC1, EIF4G1, ZMYM3, FASN, USP7, FKBP9, MT-CO2, DAD1, ARHGEF2, PPP2R1B, RPL7, UEVLD, NIBAN2, SCD, CDC45, RPL7L1, FARSA, CYP2U1, PET100, NOMO2, GPNMB, VPS13C, ILF3, ZEB2, CRK, RPL7A, PTPN23, TYR, EIF3L, PPIE, CUEDC2, MAP4, TOMM7, CLPTM1, EXOC6B, BSG, GTF2B, TYRP1, TTC27, SCN4A, PBK, MICAL3, CWC22, SF3B5, PSMD6, HNRNPU, THOP1, PKD2, NDUFB7, CHST12, NMRAL1, TRRAP, PFN3, ATP5PB, EIF4A3, SEC24C, RPL9, SUMF2, DUSP6, ABCD1, HNRNPUL1, SNRNP40, PHB1, IVNS1ABP, KANK2, DDX60, GBF1, UBB, SLC71A2, CDKN2A, NFE2L1, RPN2, COX4I1, NRDC, ZFYVE16, CHORDC1, ZFP36L1, APRT, UTP20, PLEC, TMEM147, ARHGAP18, SERPINE2, BCAS3, DHX29, STAT1, GYG2, SPTAN1, NUDCD2, AAMP, CAPN3, IFIH1, TNS2, PPFIBP1, UBE4B, SPTLC3, LARP4B, NFE2L2, ADAM10, VIM, LOXL3, MSH3, INTS8, YWHAG, PKLR, BBS9, TRIR, SNCA, RRN3, TTF2, C1D, DIAPH3, PLRG1, ATP1A1, CDC73, PHLDA1, DHX9, TMEM50A, PEBP1, WDR19, RNF213, TUBB3, AHSA1, SP140L, EIF2B2, AHNAK, GRINA, GPS1, NRROS, SNX7, H2BC12, SAFB2, RPL23A, KLHL27, MYO1C, COMMD7, LSM14B, PATZ1, PROS1, B2M, SPATC1L, HBEGF, AFF4, AZIN1, GDI2, SLC23A2, POLR1B, TIAL1, SEPTIN2, ATP5MK, UQCC5, ARCN1, SYNCRIP, KDELR2, NDUFB5, PCDHGA6, DRG1, PAH, PSMD1, IFIT3, KPNA4, PTPRG, EIF2D, CCDC107, SEC11C, TGOLN2, AFAP1, ASAP1, PI4KA, NUDT4B, TIMCC, BAZ1B, HSPA8, DEGS1, CPSF1, EIF3I, ATP6V0D1, SACM1L, PICALM, PRPF8, ZNF593, UCK2, POLR3B, RB1, MBLAC2, TLK2, CHEK1, CACYBP, AKAP12, AP2S1, ACTL6A, ZC3H11A, ITGA7, MTMR12, UQCRQ, RHOB, TNPO1, INTS14, NASP, NLN, MRTFB, RNF111, KDM1B, IPO8, SLC35B1, ZNFX1, EHD1, CD109, HNRNPL, LYST, PSMB7, ARMC1, NAPA, OSBPL2, ZMYM4, STOM, SNAPIN, RRBP1, TUSC3, DEK, SOX10, POGZ, CEPT1, STRIP1, HNRNPLL, CCT3, CLASP1, EIF3H, SNU13, FANCM, SNX30, PMP22, GPR137B, FDPS, DNAAF5, DCT, RAC2, RINT1, PRRC2C, VEPH1, PAIP1, DPAGT1, PSMC1, CLN6, POTEF, GREB1, VPS41, GDI1, BNIP3, PRPF19, UBAC2, GTF2E2, H1-2

Column: pnas.2208900119.sd02.xlsx-SKMEL2-Unnamed_2
Caption: Dataset S02 (XLSX)  Click here for additional data file
Genes (1208): PPP1CB, CEBPZOS, ATP6AP1, NME7, IMMT, RBMS1, TRO, MID1, UBR4, USP14, RBM39, NEK6, SORT1, CNPY4, YWHAE, ALYREF, EPN1, CCT4, NQO1, PLS1, C19orf44, UQCRC2, EIF3I, NIPBL, ZC3H13, TSNAX, PLAA, CPNE1, ATP6AP2, HNRNPK, ZC3H11A, ZNF543, RPL7A, ACO1, MAN2B1, CCT8, PSMD14, PSMC5, WDR12, XPO6, SLC25A13, TRRAP, SREBF2, POLM, WDR43, SNRPA1, PSMD7, ING5, ARHGAP1, MAVS, SASH1, SMU1, PIK3C3, DHX9, FANCD2, MLYCD, RPL9, ZFP36L1, EIF6, PSEN2, DONSON, EXOC1, RAB11B, WDR26, RPL7L1, CYP27A1, BRWD1, DPYS, MKNK1, SSX1, PTGES3, DIP2B, MYSM1, SUMF1, CELF2, PRPF8, HEBP1, HNRNPA1, STAU1, ZNF362, RPS3A, MGAT1, EZR, MTF2, KLHL11, CHERP, SEPTIN7, PSMB4, ARHGAP40, RBM48, ZNF264, SLC29A1, HNRNPA1L2, LBR, KAT2A, ELL, PTPRZ1, TADA1, ORC1, PFDN5, DICER1, PINK1, UBA2, HSPA4, ABL1, SLC35A3, MDN1, HERC1, PLCB4, UBL5, BAG6, FANCI, RPN2, DUSP19, C3orf38, FGF1, AFG3L2, PFDN6, TAF1, STAG1, PSIP1, EEA1, NT5C3A, POLR3A, MED26, PFN3, CPSF2, RIMKLB, GALNT10, CSDE1, ATP2C1, TXN, POLR2C, SOX6, ACTN4, RPS14, IGF2BP1, RUNX3, WDR83OS, CFAP97, PSMA8, ZMYND8, KIF2C, SMARCA4, VRK2, GPNMB, CAPNS1, EDF1, PTBP1, KRT9, WARS2, SMARCA5, HSP90AB1, PIK3CD, SOS2, ARPC4, CNDP2, HAUS2, ILF3, BDP1, POTEF, CPQ, SMAD4, BSG, PAH, PLA2G6, ATG9B, ATG7, ELP1, ACSL3, RAVER2, DCAF7, PSMA3, DDOST, COPB2, STK4, FASN, COX4I1, FXYD5, CHMP7, LONP2, MAGED2, ARID2, FBXO42, DHFR, PSMB2, PIK3R2, IK, HNRNPH1, MAGEA3, SNX8, CD9, MAP7D3, PRPSAP1, ARPC2, ZNF703, METAP1, PCNA, STAT1, RBM8A, SMIM8, CCNA2, NUP160, KCNQ5, GNL2, FBXO11, S100A1, NUF2, BBS2, EIF2B3, SOX13, LAMB1, RPRD2, PIK3R4, TRAPPC12, ATP1A1, PRKCD, TRPC4AP, PKM, PPP1R21, RPL15, MYEF2, FAM3C, DCTN1, NR3C1, TOMM5, VCP, PEAK1, E2F3, NUP54, FBXW11, SEL1L3, ARFGAP3, RPS8, RPS2, MAGEA11, HMCES, DDX1, RANBP2, ITGA7, CEP41, CNOT2, FKBP8, ZNF322, JUNB, CAB39, SKIC8, SETX, DYNC1H1, UROD, PPP4R3A, CDH19, QPCT, DPYD, MGA, USP11, NDC80, SIAH1, CCT7, FBXO22, MYOZ1, EFTUD2, POLR1B, PDCD6IP, RPUSD3, ALB, SETD4, SLF1, URB1, IFI16, SPRYD7, PWP1, METTL18, LSS, CBLB, SON, MTMR9, ZEB2, MRPS33, ANAPC7, SKP2, METTL25, ARPC5, ERCC6, MDC1, MBTPS2, PRPS2, HNRNPLL, SAAL1, CAPRIN1, SGK1, HDAC9, ZNF292, DDX60, IGF2BP2, HSF2, TUBA1B, DDB2, NMRAL1, POLR2B, ARAP3, PRORP, WDR20, CDC27, PRELID2, PPP1R37, APPL2, MTREX, APC, DOCK1, EPC2, CEP128, AMOTL1, MAGEA12, SLC25A38, PRELID3B, TCP11L1, GPX4, ELP2, MAP3K7, PRPSAP2, HLTF, MYLIP, CEP95, PPL, OAS2, TTC8, IARS1, LMNA, SND1, TDP2, RUNX1, MTIF2, POLR3C, PYGL, HMGN2, INTS10, TMCC3, BLM, PCMT1, CDC50A, ZSCAN32, ETS1, CHD3, SCRN1, TAPT1, CDC42BPA, CGGBP1, AEBP1, NOP53, ACTA2, TK1, SCIN, ADAM10, RPL24, DYNLL1, CAMK1, PARP14, BACE2, PSMD2, CTNNBL1, CCT5, MPV17, AKIP1, PSAT1, ERGIC3, ASTN2, TOLLIP, CBY3, LRRC38, SATB1, COX11, SEMA4C, RANGAP1, CYB5D1, PBRM1, CMC2, TRIM32, ZNF638, TMEM64, TOPORS, RAVER1, NEDD9, FERRY3, GARRE1, NFE2L3, PGM2, DACT1, SMCHD1, EIF3CL, SCD, TRIM63, EXOC7, SHMT2, GEN1, CPSF1, ILRUN, COQ10A, RAN, ATF7IP, POLR2L, TAF1C, SHQ1, CYP2U1, HSPA1A, GYG2, JMJD6, CCND1, SS18, ZW10, CD63, SMARCC1, TENT4A, CLASP2, ITSN1, SUPT4H1, ZNF354A, MMUT, PRIM1, AHCTF1, RIGI, ZYG11B, NDUFA6, PTCD3, HIRIP3, UTP14A, CCZ1B, HAT1, GOLGA4, EIF4A3, TBK1, TXNL4A, NOL9, PSMD6, SRP54, WDR48, EXOC5, LRP6, GFPT2, BUB1B, GPS1, KIF20B, UGP2, TENT5A, ACTB, CLTC, SKIC2, PTGES2, SPECC1L, LAMB2, CSAG1, ABCD1, DNAJC9, ITGB5, RASSF8, TTR, PPP1R12A, NKTR, HSD3B7, COASY, RNF123, MAD1L1, SMC4, GNAI2, CHD9, HEATR5B, AGAP1, EIF4G1, NUS1, EEF1A1, MSMO1, PICALM, VLDLR, UBE2O, PHC1, PDE12, CTNNB1, VAT1, NOMO2, KMO, IPO7, ASAP2, WDR36, PSMB6, VPS8, HAX1, SLC25A29, PPP2R1B, CSPG4, FAF2, VIM, CTSC, CCDC93, DNAH6, AFAP1, MED13L, TIGD1, RACK1, TYW1, PPM1G, TTC19, TMEM131, DDX51, DAAM1, NCOR1, CHD1, STX7, DNAJB1, ABCA7, CFL2, HPS4, PPM1H, SYNE3, GAPDH, CLUH, HMGN4, TEFM, APOBEC3F, GIPC1, KDM5B, POLR2E, ZNF800, DNMT1, AGO2, ATR, CSNK1E, H4C1, KRT10, NGLY1, HSP90AA1, TPI1, HMGCS1, TTC13, TLE4, FAR1, LITAF, GLB1L, GOLGB1, USP36, RRAGB, MAP4K4, PUM2, ZMIZ2, ETV5, DIAPH1, MITF, ATP8B4, CTNNA1, NOL6, SWI5, P2RX7, EIF4E, RUNX2, DLG5, SNX14, FUBP3, KLHDC2, KIFAP3, PEBP1, NPC1, PTPN23, TMBIM6, FTSJ3, DAGLB, UHMK1, INTS5, EIF1AY, GDI2, DEK, VPS13D, TXNL1, RPL22L1, TRIM41, TCOF1, BYSL, APP, SCO1, TNPO1, FRMD4A, CTHRC1, NTMT1, ARFGEF2, CSTF3, RPS27A, RAB3GAP1, GPN3, TNC, HSPA8, UHRF1, FNDC3B, SOX10, ABCF1, RTKN, SP110, EIF3L, MKI67, UBXN7, SIL1, EPG5, THOC2, MTERF1, FLNA, POR, NELFCD, FOXO4, YWHAQ, NASP, DMXL2, JAK1, GANAB, WDR3, ZFYVE16, RIOK2, ARL17A, MPLKIP, STEAP1, ZBTB7B, TGOLN2, MAGEF1, XAB2, RANBP9, FSCN1, SERPINB6, USP24, NMT1, SDE2, ZKSCAN5, MBIP, P3H1, EIF4B, KLHL28, SPTAN1, NOL7, MELTF, XYLT2, COMMD6, PITPNA, PPARA, WDR59, AGO1, LAMA4, CHTOP, KLHL15, GNB4, RPS7, SRSF9, CXXC1, PAM, MAP3K15, UBE3C, LYN, IDE, NUP43, NONO, BRCA1, TTC32, SSB, LTAP1, DDR2, NOP58, SRPX, ACTN1, LRRC59, CEP350, AKAP9, ETNK1, ZBTB40, VPS13C, POLR2H, TFDP2, TFB1M, HNRNPF, TYR, PCDHGC3, ASPM, TUFM, SARNP, UBOX5, PHF10, YIPF3, GIGYF2, SLC7A5, VDAC2, STX18, ACTR8, ABHD17C, RAD23B, MCM4, NOLC1, FCRLA, RPS3, TRAF1, DPY19L3, CTH, HACL1, HPD, SRGAP2C, HIF1AN, TAGLN2, C11orf96, TRIP12, IFIT5, PIK3R1, PAAF1, ARF4, NDUFS7, SMARCD2, RPL10A, MED27, TFRC, PSMD12, FMNL3, PDCL3, RPA2, TNIK, KHDRBS1, KDM4C, KDM1B, NDUFS1, ANKRD54, ITGAV, RPL34, AHSA1, EIF2AK2, CIB1, NCAPD2, GABPB2, NATD1, KPNA2, CMTR1, NDRG1, LATS2, CERS5, ACSL4, RUBCN, TENM3, ANKS1A, U2AF2, LRSAM1, PRAME, CHD6, CC2D2A, NAT9, MAPRE1, CIZ1, PIGT, IQGAP2, TRMT1L, DYNC2H1, TLN1, ZNF697, WDR46, DHX57, C20orf96, DCAF8, TRAPPC10, ADD1, CDK11B, SOAT1, TOPBP1, ARHGAP31, UTP20, GOLGA2, CEMIP2, EP300, PFDN1, JADE1, SENP3, SYNE2, MATR3, CLPB, ZNF143, NDN, HMGA1, CYFIP1, CD2AP, USP9X, APEH, SH3GL1, ECE1, XYLT1, TRIO, XIRP2, PATZ1, TNPO3, MIA3, CNN3, CSE1L, CHD1L, PPP1R10, SENP5, ZCCHC14, DYNLRB1, POP7, CCL28, MORF4L2, LSM14B, HDAC2, AP2A1, SUPT6H, GPAM, NDUFB6, RPLP2, NCDN, EIF3D, ATP5MG, PLCL2, ANKHD1, PSMB5, CAVIN3, CKAP5, WDR74, CD151, ITSN2, NIPA2, ATP5F1B, FTO, STUB1, AP2B1, OGT, DNAJC7, CEBPZ, MED13, YTHDF2, TRIM40, RPS6KA3, CA3, TAF13, MBP, APOO, RNF25, SUMO2, IFIH1, ANO7, TRIM28, GAL3ST4, TOB2, PRPF19, SNU13, NAMPT, PPP2R2D, DEGS1, STAM, ITGA5, CAP1, MAP7D1, HNRNPL, PARP4, SLC39A7, SF3B3, WDFY3, GPAA1, UHRF2, GSK3B, WDR81, KRTCAP2, MCM3AP, IGBP1, ZNF579, SCFD1, NDUFB4, PCNP, TRAPPC3, TANC1, C5orf34, MCM3, DNAAF9, PNPLA6, PALS1, CDC73, MARCHF7, PUM1, HK1, SHTN1, PDS5A, RHOBTB3, LUC7L3, NAA25, KLHL7, RO60, CSNK2B, VPS50, FASTKD3, NUDC, ACBD3, KLHL27, GCC1, SRGAP1, FBRSL1, CDCA7L, GBF1, NUP210, TENT4B, CTTN, KRT1, ZNF574, RHPN1, PARP1, TAF15, RPL30, FBXL5, DNAJC13, RPL18A, SRM, SF3B1, RHBDF2, MPDZ, CCT2, NDUFC2, TUBE1, LMTK2, TXNDC11, UNC79, SERBP1, APOC3, PTTG1, FXR1, BIRC6, CCDC13, CHEK1, CHID1, SNRK, GABPB1, RPL13, EEF1E1, YES1, AGO4, HNRNPA2B1, HMOX1, SPIN4, ASNS, ELAVL1, RAB27A, RINT1, SF3B2, ELAPOR2, ENO1, RTL6, KNL1, BUD31, CUL7, EYA3, KDSR, RFWD3, FUS, PPM1D, DOCK7, COPA, APMAP, UCN2, RHEB, RPP30, ENTPD6, TIMM23B, VDR, DBT, NUP35, SNX17, MRTO4, APPBP2, COL6A2, RPL22, HNRNPC, RNF213, TIMCC, CYTH3, ABCE1, UBR2, DDX42, DIS3L, SNRNP200, ASRGL1, TSG101, AHCYL1, ABTB1, RPSA, EEF2, FAM120A, MRPS22, MYO7A, BTBD3, TGFBR1, DNAJC8, KIRREL1, CDC25A, GNL3L, AHNAK, GRID2, HDLBP, ADIPOR2, F8A1, RNF145, TNKS, UQCC5, RPS16, NBEAL1, KIF13B, LRCH3, KLHL22, MYORG, DPP9, NAA20, TRAF7, SACS, ARHGEF40, IQGAP1, TCF25, COL1A2, BAZ1A, TLN2, TECR, STOM, NCAPH, CPS1, TUSC3, NEK2, HNRNPA3, SPTBN1, PRKAR1A, ING1, STK17A, FRYL, G2E3, DNAJB12, PIGB, CASP9, SLC39A9, PA2G4, MAN1B1, RPL31, EEF1B2, CCT6A, GMNN, AAGAB, PMM1, CKS2, LRRC8D, RAD54L2, CHADL, PANK1, COG1, CEPT1, HNRNPA0, IFT70A, MARK1, ARFIP2, NKAP, MAT2B, KLHDC10, RTL8C, TEDC2, NGDN, MAK16, COG2, INTS1, POLR2A, G3BP1, EIF4H, ZNF148, DDX5, NECTIN3, ZNF669, ANXA5, RFC2, DTX3L, IGSF3, NME6, UBE2T, NEIL3, MFN2, DRG1, NSMCE2, WDFY1, CDK9, NCLN, ARHGEF2, AZIN1, RPS6KA5, GFPT1, PDLIM5, DUSP5, HSPD1, AGTRAP, MAGEC2, SCAMP1, UBE3A, ZBTB38, PDE4DIP, PINX1, FKBP9, DCUN1D5, SNAPIN, XYLB, SLC5A3, ITGA3, RHOB, CFDP1, FKBP4, MAPKAPK2, FDPS, PELO, PTPRD, GAD1, DNAJB6, EWSR1, TRAPPC2L, SRP14, CCT3, IBTK, ODC1, LGALS3, CDC45, ANK2, MVB12A, VPS16, INTS8, GPRASP2, LIMS1, METTL3, AAMP, LAPTM5, MAGEA1, COMMD2, ZC3H7A, DCTN6, ELL2, SMARCD1, BCCIP, PLEC, SAR1A, FANCL, XRCC5, RFC3, PRKDC, DNM1L, LSM5, NUP205, PFDN2, RPS23, SLC26A2, RNMT, DDX46, ACTR2, CHML, FBXL4, G3BP2, WLS, C1D, MKRN1, TLK2, CAT, CRYZ, NDUFV2, SLC27A3, KLHL24, LAMTOR5, GTF3C3, ZWILCH, VIRMA, FASTKD4, NIBAN2, TRAPPC9, DDX3X, PRKD1, AP1M2, MSH2, TMED3, ECHS1, ADAR, KIFC3, RERE, SLC33A1, ECT2, BUD23, TCAF1, PRPF6, SCAF4, HSPA9, SEC23IP, HSPA13, NIP7, IPO8, GEMIN5, HNRNPM, ARL2, NRP2, TUBB, COPZ1, UMAD1, FMN1, FSBP, EIF5A, TPR, MAP3K4, PMEL, SARS1, AHR, GTF2E2, GFM1, HMGB3, RILPL1, SAV1, RNF113A, MRM2, VPS45, ATP6V1G1, TNKS2, PPP1CA

Column: pnas.2208900119.sd02.xlsx-SKMEL28_MEKi-Unnamed_2
Caption: Dataset S02 (XLSX)  Click here for additional data file
Genes (1422): SUPT7L, CLINT1, PSMD2, ETV5, TNKS, NSMCE2, GGNBP2, BCAP31, DNAJA4, ATP6V0A1, PDS5A, DMXL1, FLNA, MAGEC1, EXOC6B, SAMD9L, HIBCH, CSNK1E, CRYZ, CTSZ, MTFP1, TIMM13, HMGN4, KPNA2, MRPL43, RPS3, DAAM2, PCBP1, IK, PIGK, CCT6A, SEL1L, SEC23B, RPS19, HDLBP, NDN, GANC, NAP1L4, COPB2, DCTN2, COG5, SARNP, CUL7, TSC22D1, NAP1L1, EEF1B2, GTF2B, ARHGEF26, SNAPIN, FRK, CLCN7, GLB1L, NOL3, SMIM30, LBR, BCL2L13, CAVIN1, AARS1, TIMMDC1, PIK3R4, MAGEA12, CPSF7, SPG11, SCYL2, GVQW3, HYCC1, SYTL2, SYNE1, ACTR10, MLANA, TFIP11, RNF5, ATE1, ETV4, GDI1, LGALS3, FAM32A, ASCC1, GARS1, MICOS10, ARFGAP3, ALMS1, AKT1, CEBPZOS, HSD17B4, FLYWCH1, THEM4, EIF4A1, RBM12, RBM10, SS18L1, ZFP36L1, STMN1, SNRPA1, DDX46, CCDC171, MARCKS, LDHA, DPYD, PEX10, PKM, BTF3, CDK1, BRD4, PARVA, LIMA1, NQO2, ZFR, HMGCR, NOC3L, PET117, SUCO, LRRC41, RANBP2, CFL1, IRS2, CNBP, KIDINS220, RPN2, ATP6V0B, ACTG1, ZNF746, BACC1, MAML1, ADAR, ANXA6, CAPZB, OSER1, PLIN2, ITPK1, IPO13, NCKAP1L, NAT9, ANKRD17, DPAGT1, LTAP1, EHD2, STARD7, RPL15, TMEM98, AKAP9, APOE, TMEM33, AHNAK, DCTN1, MSH3, RPS5, MAGEH1, KDM1A, SLC25A12, LIX1L, CPOX, KICS2, KIF14, CRY2, EXD2, IQGAP1, MX1, CDC5L, GDI2, RBIS, SNRPB2, NRP2, S100A8, HEBP1, TOP2B, PIR, ASCC2, CALD1, HNRNPLL, COX7A2, SLC10A6, SNAI2, TKT, RPUSD1, DCTN5, COMMD3, EIF3CL, CPS1, SOAT1, EIF2S3, FEN1, NDC80, PHACTR4, GAPDH, AQR, DCTD, PBXIP1, DZIP3, COPB1, ANP32B, HNRNPH2, PARP16, SSR4, RPS7, TULP3, ATM, TRRAP, GCK, MSH6, SMC4, ATAT1, GTF2E2, CLPP, RRM1, CLIC4, CLIP1, MYLIP, ENO1, SOX4, SSU72, TK1, GNS, GDF15, TADA2A, JAK1, COPS5, CUL3, NOS3, FBXO11, TNKS2, DAAM1, SOS1, CABLES1, ERGIC3, IFT27, RPL3, UGCG, EIF2AK2, RIOK2, CHAF1B, SCARB1, ITGB3, SNX1, MORF4L1, ITGB5, NOL9, USF1, TPD52L2, CUL9, ARID1A, TMED3, PSMB3, TIMM23B, ZNF670, ATP6V1E1, NONO, MAD1L1, MED6, ACAP2, NMRAL1, NADK2, FUS, TSLIG2, RBM4B, EIF4G3, GTF2I, ELOA, LYST, ZFAND5, ACTN4, SMC3, XRCC5, DDX17, GANAB, ZEB2, IMMT, PCMT1, KANK2, CUL4B, SNRNP200, MAP4K4, ARAP1, ZNF143, SLC38A12, DCXR, IRF2BPL, YME1L1, ADGRE2, MTOR, PHIP, FAR1, DYNLRB1, SVIL, EMC1, SPTLC1, GNPNAT1, SMC1A, HNRNPDL, TOM1L1, NASP, SMNDC1, VPS13C, PSMB7, ILF2, PCNA, APEX1, ATP8B2, ASAP1, BUD23, CAT, OAS3, ANAPC1, SLC4A1AP, PICALM, ITGB1, NUMBL, ZNF597, RPL30, OGFOD3, CDK11B, MCC, UBE2M, VDAC1, MSC, LSS, PNKP, CDH19, WWTR1, FBXO25, MORC3, TCP1, COPS6, ATOX1, GPX4, WLS, SAV1, YTHDF3, STK10, EIF3H, SEC61A1, POLR3D, SEPTIN9, PSMD11, GSN, POLR2B, RPA1, RPS21, FAM86B2, EXOC7, FANCL, SRRD, ANKRD44, ACTL6B, AASDH, WDR74, ZNF280D, WDFY1, RNF40, CELSR2, PIGT, OXSR1, FASTKD5, SEC31A, FXR1, GTF3C2, CYP4V2, PCBP2, CSTF2T, RPL22, RCC1, TRIP12, HNRNPF, RTF1, OPA1, S100A16, PIK3R3, TMEM9B, AAMP, CTNNA2, SMU1, LZTS1, FAM50A, ANXA5, EEF2, NDUFS7, PLRG1, BCL9, CYFIP1, TIMCC, KLHL27, UBA1, TAF1B, RABGGTB, DPYS, DTX3L, SRFBP1, ST13, MOB1A, AP1S2, CHKA, ZFYVE16, GHITM, NBEAL1, LEMD2, TRPM2, TPD52, SERPINE2, DDOST, CHST14, SPTAN1, DAZAP2, ALKBH2, RNF6, KPNB1, TLN1, DNAJA1, SSR2, BLOC1S1, NUP98, PSMG1, MYO1D, GALE, PDLIM5, LRP6, NPAT, OTUD5, SLC45A2, PIH1D1, BZW2, ACTR8, SIGMAR1, RTF2, EXOSC10, POLH, STAT1, RIPK4, SYNCRIP, CCT2, SNTB1, CCT5, ADNP, CIRBP, EMC2, ACO1, EMC10, TNC, PRPF19, ACCS, PRUNE2, CNPPD1, UFC1, DHX38, MICAL3, WDR7, PHYH, DKC1, SLC35A3, CTSL, GNE, FRMD4A, CSE1L, AHR, ORC3, LRRC59, UTP4, RBMS1, HK2, VMA12, MCM4, RPS4Y1, ABHD2, CTNND1, RPL28, GNB4, TMCO1, URB1, SELENOH, CPNE8, PFDN4, BTN2A2, PI15, TOB1, RRP9, RPL7A, EIF3F, MGAT1, AP1B1, ANXA1, AIFM1, FXYD5, PIGQ, ECE1, ATP6V0D1, ANAPC16, RALY, BRD3, MCTS1, FTO, UHMK1, ARHGAP17, EPRS1, KLHL7, AKAP1, ALDOA, LZTR1, UNC45A, GNG12, SYNRG, TRPV2, MAFG, TRIM33, CAPNS1, CPSF3, VTI1B, IFI16, NUP205, SMIM15, EDC4, MRPS24, KIF16B, CSNK1A1, PTGR3, STK3, WDR26, CCT7, CABIN1, RMDN1, ARPC5L, DNM2, DSN1, WRAP73, ST6GALNAC3, CHD4, MGST3, FAM222B, SARAF, ENTPD6, STAM, EEF1A1, KPNA6, UBE2T, PTPN23, HNRNPR, EIF5B, RB1, RPL24, ZMPSTE24, SPEN, DRG2, EARS2, CNRIP1, WDR3, BPTF, MAGED2, GPAA1, DDX5, POTEF, PSMD3, KPNA1, HPS5, NUDC, VIM, INPP5F, USP7, PEPD, MTHFD2, RRAGD, CAST, EHHADH, SETD3, MCM3, MITD1, GNAI2, CBX6, CD99, YWHAQ, CDKN2A, MECP2, KIF22, COX4I1, HIGD1A, PHB1, SNU13, ABCA5, EXOC6, NUP93, YTHDF2, SCOC, SIN3A, ITPRIP, DNAH11, SLC25A38, MARCHF6, SLC46A1, TAT, DNPEP, SRRM2, PRKAR1A, SASH1, DYNLL1, APC, TTR, NCOA7, SMARCA1, IFI6, SLC25A13, HSP90AB1, RALGAPB, KIF11, UFL1, PRKDC, ADAM10, DPM1, MEAF6, XYLB, PSMD4, COL1A2, CDC42SE1, ARHGAP31, CCDC127, RPS29, PAH, HNRNPC, ZNF552, SGK1, TSPAN7, CHD3, RBM19, RTKN, AIFM2, EIF5, POLR1B, ETF1, RTTN, IPO8, HEXA, HUWE1, RPS6KA3, NCOA4, HP1BP3, SIL1, IRAK1, SF3A1, SRP14, ATG3, RPL7L1, LAMB2, NEDD9, ANKS1A, HLA-B, VPS50, PSMB2, EIF2B5, HNRNPD, SON, NDUFS5, RXRG, PSMD14, TTC19, TRAPPC5, SMARCA5, PARP14, PSMD1, POLR2A, VPS33A, VCY, ARFGEF1, AK3, AGPAT3, SUGP2, STK17B, SRRT, NOP58, NT5C3B, SRCAP, ASRGL1, SPC25, RPS11, EFCAB7, ATP9B, CGGBP1, EIF1AY, LGALS3BP, RNF213, QDPR, AXIN2, XRCC6, NOP2, SYNE2, PFN3, TBC1D2B, FAM174C, DARS1, DYNC2H1, MRFAP1, SEPTIN2, FYCO1, HK1, ITIH5, CELSR1, NDUFA11, AP3M2, UPF1, AKT2, EPS8, COPS8, HNRNPA2B1, SLC35B3, ANK2, EXT2, TANGO6, FAR2, TNS1, RNASEH2A, CIZ1, SHMT2, STX18, HNRNPK, TIMM29, SH3GLB1, CALN1, TSLIG3A, MYO5A, LMNA, TMEM131, EHD4, SRM, QPRT, PFKP, ALDH1A1, ELOB, RPN1, GNB3, SENP5, NSD3, MELTF, XPO6, OAS1, STAU2, TMED10, RRN3, MED20, PSMB4, GPNMB, ARPC2, MLPH, CYTH1, TOE1, DUSP3, ALYREF, ABCF1, RPL13, UTP14A, CTSK, SLC25A5, H2BC26, NT5DC1, USP11, TOR1AIP1, MAFK, SCP2, TPPP, BTAF1, PPA1, CAD, ILK, RNMT, FBXW11, PAIP1, MIMS2, CSDE1, RPL34, TRUB2, MAGED1, GPR143, ANAPC5, ZBTB2, PI4KA, VAPB, PYCR2, DNAJB12, STXBP3, PLEKHA2, VDAC2, SUMO1, TMEM147, GATAD2A, SETX, HADHA, CDK2, MED14, RHOBTB1, PRELID3B, ARL5A, PEBP1, DMAC2, SUN2, SRGAP2, GTF2IRD2B, MPV17, WDR1, CD74, ANKFY1, RBL1, CAPN3, STARD5, PCYT2, ZNG1F, POLDIP3, TUBB, CD99L2, GSS, QKI, TDRD3, TRAPPC3, PMEL, AMFR, TELO2, SOX10, RPL27, SCAF4, SCNM1, ECD, NDUFA6, NEK8, GGCX, CAPRIN1, C9orf78, SRP68, FAM120A, DDX3X, EIF2B1, EMP1, POLR1D, PSME3, NOC2L, TRMT6, MYH9, PRPF6, DNHD1, SBNO1, CHURC1, HSP90AA1, ATP5PB, ASAH1, DYNC1I1, PXK, UBR4, CPSF1, EIF3L, RPL7, DAP3, COMT, SDHB, HMCES, KIF1B, RFC4, DUSP23, HES1, FOXJ3, PPP2R1B, HIBADH, NAGK, GTPBP4, PYGB, ZHX3, ST3GAL5, SYT11, FANCI, HNRNPAB, EP400, PRELID1, ATP5IF1, UTY, RBM39, NDUFC2, UBXN8, FMN1, RNF26, DERPC, EFTUD2, HDAC10, PINX1, SLC25A3, G3BP2, SREBF2, EIF4G1, HSPD1, SEPTIN7, TIGD6, COPA, SSB, USP33, NUP62, CUL2, FEZ2, RABGGTA, TRPV1, TBCB, KIFC3, PLOD2, IL16, POLR1A, EFHC1, NFE2L2, CEPT1, API5, G6PC1, CAB39, RBBP4, MED16, TXNIP, WASHC4, ASPM, H2BC5, TRAPPC4, AAK1, SELENOT, TULP4, UBA6, JMJD6, FKBP15, ST3GAL6, ATP1A1, AAAS, ZNF574, TMEM41B, TFE3, ARFGEF2, NCAPD3, NCBP1, ATP6V0D2, TPI1, TCTN3, AKIP1, KTI12, SF3B6, EPB41L3, PPIA, SNX19, ZNF503, EIF3D, CFAP36, MPHOSPH10, PAK4, CADPS, PTGES3, NUCLEOLIN, GCN1, HMGA1, RPS14, FLAD1, BZW1, SND1, TOLLIP, PHRF1, TSR1, HMG20B, DDX1, S100A9, DCUN1D5, CLTC, MPP1, PWP1, COMMD6, SEC11A, GTF2H2, CCT4, RHPN2, TCAF1, TAF1, NBDY, THOC2, PPME1, PHTF2, TXNL1, FUBP3, NDUFA3, PDE4DIP, C20orf96, TMF1, ACOX1, TEP1, OSTM1, RAI1, PARP4, ANKRD10, SUPT16H, SYF2, TFRC, SMARCA2, MRPL51, G3BP1, UBR5, LRCH3, ARL17A, PARP1, CCT3, ATRN, ZBTB33, USP36, KRT1, PLBD2, RRAGA, ITPKB, CTBP1, SUGT1, UQCRQ, FYTTD1, CTNNB1, TIMM50, EXOSC8, RAP2B, ZNF622, COQ4, PRAME, BET1, SHC4, RHOC, ABCB8, ATP6V0C, VPS35, LSM14B, ARF3, PARVB, EID1, YIF1A, PDXDC1, SEPTIN4, ZNFX1, ELF1, VMA22, CBX3, PLEKHG4, PRPF8, EHMT1, INTS5, UBE3C, SLX4, BSG, TBC1D22A, PARL, TMEM87B, SDCBP, KDSR, HBA1, KYAT3, DEK, CCT8, NRDC, SLC25A32, SPTBN1, INTS11, PLGRKT, NEK6, ACSL3, SACM1L, SDC3, IQGAP2, MBP, POLRMT, LMO4, SNX11, ABCD1, GUF1, LRIF1, POLR2L, TMEM214, PLEKHA5, EPS15, RUBCN, PRMT1, KIF2C, BTBD19, PES1, CFAP97, MITF, TASOR, RPL18A, ZBTB40, LONP2, POLD1, NIBAN2, TTF2, UTP20, RAB5C, RPL18, ACSL4, GBF1, SNRPA, SIAH1, DDX24, PFDN1, INTS3, THRAP3, RPRD2, PLEC, CWC22, SRI, CXXC5, PBRM1, SRP19, DMXL2, SPTY2D1, OGA, NDE1, MCM6, HMGN2, TRPM1, KIFAP3, FAM76A, ACTR2, AGAP3, RAB38, CDC16, MEA1, FANCD2, ATG7, MYD88, EYA3, RINT1, ATP6AP1, SH2B3, PFDN6, EXOSC4, MED25, RBBP5, CLPTM1, TXN, TNPO3, SMARCA4, SRPX, EIF5A, METTL9, KIFBP, PLEKHH1, MTHFS, GMPS, SYVN1, NAA25, STRN, VMP1, UQCC5, MRPS10, TRIP11, HMGCS1, TGOLN2, FER, DCT, IGF2BP2, POLR3A, PXN, TSG101, SUPT6H, FKBP1A, ARMC10, DYNC2I2, NIPAL3, MOXD1, YWHAH, SHKBP1, RTRAF, DDRGK1, NUS1, HNRNPA3, CNTNAP2, TRIOBP, DOCK9, SERBP1, PPP2R1A, IARS1, RASA3, IDH3A, PI4KB, PIK3C2A, PTBP1, ZFYVE1, EZR, PDS5B, PINK1, RAD23B, UBE2J2, TBC1D15, MYO10, MRPS7, ATP6V1B2, TRPM7, DAD1, VPS39, PPP2R3B, TMEM51, KDM1B, VPS33B, RPL5, MED19, PRRC1, MSMO1, ZC3H11B, RAB7A, CUL1, HIF1A, PABPC1, CENPI, RAC3, NAGPA, CEP131, YIPF5, PCGF2, IER3, TUBA3E, SLC7A5, TMEM141, NOP9, TTI1, RNF114, SCD, HNRNPA0, PPP6R3, RPS27A, REV3L, UTRN, PPP1R21, EWSR1, CDKN2AIP, USO1, LAPTM5, NAV2, NOL6, COA3, RPS19BP1, KDM5B, MYO1C, HECTD1, STAT6, SRPK2, STEEP1, POLR1C, AP3M1, STAU1, CNPY4, CSPG4, FCHO2, MTMR12, RAB11FIP1, MIDN, ANKHD1, PLOD3, TMED7, TMEM41A, DDX42, RCN1, PIGS, MAP4, MPHOSPH9, HEATR5A, UBL5, DDX21, HSPA8, INTS1, STOM, OCIAD1, SCFD1, TAOK1, TPP1, WASL, ADI1, WDR48, RAP2A, DYNC1H1, DICER1, LARP7, NF1, TARBP1, COPG1, RBM23, ASTN2, PSMC2, ACAD9, MT-ND5, MYH10, STAT5A, LIMS1, GBP2, FOXO3, CLUH, GEMIN2, MT-CO2, CAVIN3, MTMR1, STK17A, LASP1, TOB2, ILF3, CAPG, NDUFB3, PFDN5, SLC75A1, SNX30, H3C1, LGALS8, CEP78, MED12, MSH2, FASN, H4C1, CTSE, ATP2A3, ZNF106, STX7, FPGS, HOXB3, ATXN10, S100A1, ARID4B, MCFD2, CREB1, LPP, FNDC3B, DDX52, XPO1, PRPSAP1, EIF4E2, PSMA5, ROPN1B, ZNF777, UGDH, CNTNAP3B, RRBP1, MAGT1, LDHB, PKNOX2, RCC2, SLC27A3, MTCH2, KHDRBS1, UBE2F, UBE2C, DAPK3, NUMA1, ARFIP2, PPM1K, SKIC2, APOO, AP3D1, EIF3B, RRM2, RPS8, SLC39A6, NPEPPS, ALKBH5, PREX1, PCGF1, VPS18, MICAL1, MGST1, PLK1, TTYH3, SMTN, PALM2AKAP2, ANKRD27, PDCD6IP, MTHFD1L, SEC16A, PRKAR2A, ATP4A, CNDP2, NUP88, PEDS1, HERC5, PUM1, KRT79, PPM1A, BAG2, MUL1, ITGA6, OSBPL2, ITGA7, SYT14, HNRNPA1, NHSL1, CHD1, LUC7L3, HPS3, SRSF8, TBL1XR1, GART, WARS2, H1-4, ZNF697, DCAKD, EXTL2, BMP2K, APOBEC3B, CMTR1, ACAD10, SWAP70, ATXN2L, NCAPD2, DNTTIP2, EIF4H, ITGA4, U2SURP, NISCH, APOD, AP5Z1, S100B, YEATS2, ZNF627, MYCBP2, MKI67, DIP2C, TTC8, PABPC4, WDTC1, VPS13D, ZNF638, GK, DTYMK, AGPS, TNPO1, SERPINF1, UBXN11, PPP3R1, UQCR10, HNRNPU, PAXBP1, SNX2, ODC1, GABARAPL2, ZSWIM8, PHGDH
